Paper: PMC12559181
Source: Rummagene, which extracts columns of genes from supplementary tables. Genes are given as human symbols even where the study used another organism, and not in the table's order.

Column: 41598_2025_Article_2002.nxml-Table_2-Serial_number
Genes (5): C2, C4A, C5, C3, C6
